Paper: PMC8382833
Source: Rummagene, which extracts columns of genes from supplementary tables. Genes are given as human symbols even where the study used another organism, and not in the table's order.

Column: 41598_2021_Article_96440.nxml--Family
Caption: signal pathways of SCAMP2/4/5 and their co-expressed genes (Figs. 4, 5, and 6, Tables **3**)  The top 5 GO function enrichment analysis of SCAMPs and co-expressed genes in AML (DAVID)SCAMP2BPMFCCSCAMP4SCAMP5
Genes (5): SCAMP2, SCAMP3, SCAMP1, SCAMP5, SCAMP4

Column: 41598_2021_Article_96440.nxml--SCAMP2
Genes (50): CSK, CTDSP1, IRF5, MTMR14, WBP2, UNC93B1, VASP, RGS19, MAP7D1, TWF2, ZYX, ATP6V0C, SPRYD3, FERMT3, CFL1, ABCD1, ITPK1, RAC2, RNPEPL1, AP2A1, SHKBP1, MCOLN1, GSK3A, PPP1R9B, WAS, CAPNS1, RHOG, TGFB1, WDR1, RAB5C, TICAM1, CAPZB, ARRB2, SHISA5, TFE3, CORO1A, GPSM3, PPP1R18, EPN1, CAPN1, SH3BGRL3, EFHD2, SMIM29, CORO7, MGAT1, G6PD, TMEM127, GNAI2, MRTFA, GPX1

Column: 41598_2021_Article_96440.nxml--SCAMP5
Genes (50): REV1, RRP15, LARP1B, SUV39H2, IFT38, OSBPL9, KRR1, SRSF10, CSPP1, FASTKD2, GOLGB1, THOC2, ZNF326, CCDC138, AK9, CHD9, PTCD3, DLG1, MIB1, PIBF1, XPO4, UBA5, RBM26, TRNT1, THOC1, SPICE1, HNRNPH3, TRMT13, TOGARAM1, DHX36, U2SURP, ESF1, CCAR1, CEP290, MBTD1, FRA10AC1, PRP4K, CEP83, PCM1, MTPAP, RINT1, RPAP2, TPP2, WRN, AKAP9, ITGB3BP, SELENOI, THUMPD1, NCBP2, ODR4

Column: 41598_2021_Article_96440.nxml--Unnamed_4
Genes (49): MIB2, SCAF1, SLC25A22, SGSM3, ADAT3, CAPN15, GIT1, BTBD2, ATXN2L, REXO1, NCLN, ATP13A1, STRN4, TP53I13, KLF16, VPS4A, CRTC2, FBRS, TSC2, USF2, RNF126, SYVN1, CIC, NELFB, HGS, NUBP2, SF3A2, CNOT3, MFSD12, ZDHHC8, INTS1, RAB11B, TMEM259, CSNK1G2, HMG20B, SGTA, RNF31, RPUSD1, RABL6, E4F1, EDC4, MED16, CLASRP, POLRMT, MGRN1, CACTIN, BAG6, PTPN23, MBD3

Column: 41598_2021_Article_96440.nxml--Unnamed_6
Genes (50): EEA1, TRIM33, NEMF, YME1L1, PPP4R3B, CPSF2, XIAP, THAP5, SEC22B, HAUS6, ZNF148, MOB4, CUL5, LRRC40, THUMPD3, ZNF267, ERGIC2, RPS6KB1, ATF1, LIN7C, HINT3, GOLGA4, SLMAP, SCAF11, RBM43, PPP1R12A, ZNF37A, UFL1, NEK7, CDC40, ESCO1, TXNDC9, RBM41, GNB4, ORC2, METTL15, RAB3GAP2, CWC22, API5, RO60, RPAP3, DCUN1D1, ARL5A, RAB5A, CGGBP1, ANKRD12, VTA1, HYCC2, ZNF654, SFR1

Column: 41598_2021_Article_96440.nxml--Unnamed_8
Genes (47): SERPINF1, NAPA, PLD4, SH3TC1, NTMT1, ABLIM3, RPP25, SMTN, SH2D3C, TUBG2, IRF8, GAS6, TACC3, SEMA4D, PAXX, ST6GALNAC4, DPPA3, P3H2, LILRA4, GUCY2D, ZNF532, SCNN1B, PPCDC, KCTD5, CDH23, RHOBTB2, LAT2, CUEDC1, VAV1, BLNK, WNT5A, HID1, PDLIM3, CYTH4, C1R, TFEB, CLEC4C, FAM78A, OTOA, FUT7, HERPUD1, ATP13A2, CDC25B, IFNLR1, PNOC, SMOC1, MX1

Column: 41598_2021_Article_96440.nxml--Unnamed_10
Genes (49): ATP2C1, UBA6, CLINT1, PRELID2, ADAM17, PTGR3, SPRYD4, ZNF529, EXT2, TRNT1, PTPN14, BCL2L2, TMEM232, GTF3C3, DPY19L3, ZNF233, ZC3H14, GLMN, GPATCH2, FNDC3B, MIB1, ZDHHC21, KDM5B, WARS2, PIGV, ANXA8L1, MYB, REV1, ZNF112, ZNF35, SOCS6, KCNQ5, PWP1, RPAP2, SNX14, SMARCA2, FAM20B, KIAA1958, MTMR2, DHX32, PLD1, GBE1, CASP6, CSPP1, SMAD5, GALNT1, COPB1, LPO, FANK1
